Gene lists read by software from the paper's tables and supplementary files (Rummagene). Names were converted to human gene symbols, whatever the organism studied; row order is not kept.

Genes (18): BMP2, DPT, EDNRA, GJA1, HEY1, HEY2, IGF2BP3, LAPTM4B, LEF1, LRRC15, MERTK, NPTX2, PDGFD, PTBP2, PTN, TRPS1, WLS, YES1
Column: life-15-00951.nxml-Table_A1-Common_UP_Genes

Genes (18): ASPN, BAMBI, CGNL1, COCH, CTHRC1, EMC7, GJB2, LUM, MAMDC2, MXRA5, NACA, NDNF, NETO2, PRSS35, RAB31, SATB2, SNRPB2, STK3
Column: life-15-00951.nxml-Table_A1-Common_DOWN_Genes

Genes (25): ABCA8, ADCY4, CAT, CES2, CRAT, CRYAB, CXCL12, DMTN, EPAS1, FBXO30, FHL1, FYCO1, GADD45A, HSPB6, MGST1, NEXN, NPR3, NQO1, PBLD, PPP1R3C, RNF123, SH2D4A, SIX1, SLC14A1, TGM2
Column: life-15-00951.nxml-Table_A1-Unnamed_2

Genes (25): ANKRD2, APOD, CAPN1, CILP, FLNC, GAMT, GMPR, HAGH, HP, KAT2B, LCN2, LMCD1, NFIX, PLIN1, PPP3CC, SLC25A37, SLC44A2, SORT1, SQSTM1, TFPI, TGFBR3, TPM2, TXNIP, UBXN6, UROS
Column: life-15-00951.nxml-Table_A1-Unnamed_3

Paper: PMC12194233
